Paper: PMC9935398 (part 1 of 2)
Source: Rummagene, which extracts columns of genes from supplementary tables. Genes are given as human symbols even where the study used another organism, and not in the table's order.

Column: 41594_2022_908_MOESM3_ESM.xlsx-Supplementary_Table_3-Unnamed_1
Caption: 50 µm. Germinal vesicle, GV; metaphase I, MI; metaphase II, MII; one-cell, 1C; two-cell, **2**  Supplementary Tables 1–19
Genes (2049): A1CF, A2ML1, AACS, AAGAB, AARS1, AASDHPPT, ABCB4, ABCB8, ABCC4, ABCC5, ABCC6, ABI3BP, ABL1, ABR, ABRAXAS2, ACAT1, ACBD3, ACLY, ACO1, ACO2, ACOT7, ACOT9, ACP1, ACTL6A, ACTN4, ACTR1A, ACTR1B, ACTR3B, ACTR8, ADAM10, ADAM17, ADAR, ADARB2, ADAT1, ADCY7, ADGRL1, ADH5, ADIPOR1, ADNP, ADNP2, ADO, ADRA2B, AGAP3, AGGF1, AGO2, AGPAT5, AGPS, AHR, AHRR, AIG1, AK2, AK5, AKAP13, AKIP1, AKIRIN1, AKR1C3, ALDH5A1, ALG12, ALKBH4, ALKBH5, ALMS1, ALOX15, ALS2, AMBRA1, AMFR, AMIGO1, AMZ2, ANAPC1, ANAPC11, ANGEL2, ANKIB1, ANKRD10, ANKRD17, ANKS6, AOAH, AP1G1, AP2S1, AP3M2, AP3S1, APC, APEX1, APH1B, APIP, APLP2, APTX, ARB2A, ARCN1, ARF1, ARF6, ARFGAP2, ARFGAP3, ARG2, ARHGAP11A, ARHGAP12, ARHGAP44, ARHGAP6, ARHGEF28, ARID1B, ARID3B, ARIH2, ARL14EP, ARL2BP, ARL5B, ARL6, ARL8B, ARMC10, ARMC7, ARPC2, ARPC5L, ASAP2, ASB8, ASCC3, ASH2L, ASPM, ATAD2, ATAD2B, ATAD3C, ATF1, ATF7IP2, ATG12, ATG13, ATG4A, ATG4B, ATG5, ATL2, ATM, ATP1A1, ATP1B3, ATP2A2, ATP2B4, ATP2C2, ATP5MG, ATP5MJ, ATP5PF, ATP6V1B2, ATP6V1E1, ATPAF2, ATR, ATXN1L, ATXN2, AUNIP, AVEN, B3GALT6, B3GNT2, B3GNT4, B4GALT1, BAALC, BAG4, BAP1, BARHL2, BARX2, BAZ1A, BBS4, BBS7, BBS9, BCAR3, BCAS2, BCAS4, BCL2L10, BCL2L11, BCORL1, BECN1, BEND7, BHLHE22, BIRC5, BLOC1S4, BLTP3B, BMP15, BMPR1A, BNIP1, BNIP3L, BPTF, BRAP, BRD1, BRD2, BRD4, BRD8, BRF2, BRI3, BRI3BP, BRINP1, BRIP1, BRME1, BSG, BTBD10, BTF3, BTF3L4, BUB1, BUD23, BZW1, C11orf24, C12orf43, C19orf47, C1GALT1, C1orf210, C21orf91, C2CD2, C2orf15, C3orf49, C4orf50, C5, C5orf47, C6orf52, C6orf89, C8orf76, C9orf40, C9orf43, C9orf78, CAAP1, CABLES1, CABLES2, CABYR, CACNA1D, CACNB2, CALB1, CALCOCO2, CALM2, CALM3, CALU, CAMK1D, CAMTA1, CAND1, CANT1, CAPN5, CAPN7, CAPZA1, CARM1, CASC3, CASD1, CASKIN2, CASP6, CBLL1, CBLN4, CBR4, CBX1, CBX2, CBX3, CBX8, CCAR1, CCDC12, CCDC126, CCDC127, CCDC146, CCDC15, CCDC157, CCDC167, CCDC174, CCDC186, CCDC82, CCDC85C, CCDC88A, CCDC9, CCDC90B, CCDC93, CCDC97, CCND2, CCNH, CCNI, CCNI2, CCNK, CCNL1, CCNO, CCNY, CCT4, CCT6A, CD99, CDC20, CDC25C, CDC34, CDC40, CDC42SE1, CDC7, CDCA3, CDCA4, CDCA7L, CDH2, CDH3, CDK11B, CDK16, CDK20, CDK2AP1, CDK2AP2, CDKL5, CDKN1C, CDKN2AIP, CDS1, CDT1, CDV3, CEBPB, CEBPG, CEBPZOS, CEMIP2, CENPC, CENPE, CENPH, CENPO, CENPW, CEP250, CEP43, CEP44, CEP76, CEP78, CEP85, CEPT1, CERS2, CETN2, CETN3, CFAP184, CFAP77, CFDP1, CGGBP1, CHAF1A, CHAMP1, CHD2, CHD3, CHERP, CHMP1A, CHMP3, CHMP5, CHN2, CHORDC1, CHRNE, CIAPIN1, CIBAR1, CISH, CKAP2, CKS1B, CLASP2, CLCN5, CLEC4C, CLINT1, CLK1, CLK3, CLN8, CLP1, CLPTM1L, CLSTN1, CLSTN2, CLTB, CLUL1, CMPK1, CMTM6, CNIH1, CNN3, CNOT1, CNOT10, CNOT11, CNOT2, CNOT3, CNOT7, CNOT8, CNOT9, CNTN4, CNTNAP2, CNTROB, COA4, COA8, COBLL1, COL12A1, COL9A3, COMMD10, COMMD2, COMMD5, COMMD8, COPB1, COPS2, COPS3, COPS4, COPZ1, COQ10B, COQ7, CORO1C, COX10, COX5A, COX7A2L, COX7C, COX8C, CPA1, CPD, CPEB3, CPS1, CRAMP1, CREB3, CREM, CRIPT, CRISPLD2, CRMP1, CRYBG3, CSNK1D, CSNK1E, CSNK1G2, CSTF3, CTDNEP1, CTDSPL, CTNNB1, CTTN, CUL1, CUL4B, CWC15, CYB5A, CYB5B, CYCS, CYTH2, CZIB, DAB2IP, DAP, DAZAP2, DAZL, DBF4, DCHS2, DCLRE1B, DCP1B, DCTN5, DCTPP1, DCUN1D1, DDX10, DDX11, DDX25, DDX31, DDX4, DDX43, DDX49, DDX5, DDX52, DDX54, DDX56, DENND5B, DEPDC1B, DERL1, DESI1, DESI2, DGAT2, DHCR7, DHRSX, DHX15, DHX16, DHX32, DHX8, DIAPH2, DICER1, DIMT1, DKC1, DLAT, DLD, DLG5, DMKN, DMRTA1, DMRTC2, DNAAF10, DNAJA4, DNAJB1, DNAJB4, DNAJB9, DNAJC11, DNAJC16, DNAJC19, DNAJC24, DNAJC5, DNAJC7, DNAL1, DNM1L, DNMBP, DNMT3A, DNPEP, DOCK1, DOCK2, DOCK4, DOCK9, DOK5, DOT1L, DPF2, DPH2, DPH3, DPP6, DPP9, DPPA5, DPY30, DRC10, DRC4, DRG2, DSN1, DUSP11, DUSP19, DUSP22, DUSP3, DUSP7, DUT, DVL1, DYNLL2, DYRK3, DZANK1, E2F1, EAPP, EBAG9, EBLN1, ECE1, ECT2, EDAR, EEF1E1, EEIG1, EFCAB11, EFCAB6, EFL1, EFTUD2, EHBP1, EI24, EIF1, EIF2A, EIF2AK2, EIF2S1, EIF3C, EIF3CL, EIF4A2, EIF4B, EIF4E3, EIF4EBP2, ELAC2, ELAVL2, ELK3, ELOA, ELOVL2, ELP3, ELP5, EMC3, EMC6, EML4, ENTPD7, ENTR1, EOLA1, EOLA2, EPB41L2, EPB41L4A, EPB41L5, EPN2, EPS15, ERC1, ERMARD, ERRFI1, ESCO1, ESYT2, ETAA1, ETF1, ETFDH, ETFRF1, EVC2, EXO1, EXO5, EXOC3L2, EXOC4, EXOC5, EXOSC1, EXOSC8, EXOSC9, EXT1, FADS3, FAF2, FAM110A, FAM114A2, FAM120B, FAM167A, FAM168A, FAM168B, FAM174B, FAM184B, FAM199X, FAM204A, FAM227B, FAM32A, FAM50A, FAM76A, FAM86B1, FANCC, FANCL, FANCM, FAR1, FASTKD1, FAT2, FBH1, FBLN2, FBRS, FBXL20, FBXL3, FBXL5, FBXO10, FBXO25, FBXO27, FBXO33, FBXO34, FBXO38, FBXO45, FBXO7, FBXO8, FBXW11, FBXW2, FCF1, FDX1, FEM1B, FER, FERMT2, FEZ2, FEZF2, FGD4, FGD5, FGD6, FGFR1, FGFR1OP2, FHIP1A, FHIT, FIBCD1, FIGLA, FIGNL1, FIP1L1, FKBP3, FLAD1, FLII, FLNB, FLOT1, FLVCR2, FLYWCH1, FN3KRP, FNBP1L, FNIP2, FOCAD, FOS, FOXK1, FOXO3, FOXP4, FOXQ1, FRAT1, FRAT2, FRMD5, FSAF1, FTH1, FUCA1, FUS, FUT5, FZR1, GABPB1, GABRG3, GADD45GIP1, GALNT14, GALNT18, GALNT7, GAPVD1, GARRE1, GART, GCAT, GCDH, GCLC, GCN1, GCNT1, GDF9, GDI2, GEMIN8, GET1, GFER, GFM2, GGCX, GGNBP2, GINS3, GJC1, GLA, GLG1, GLOD4, GLUL, GLYATL1, GMEB2, GMFB, GNA13, GNAI2, GNAZ, GNB1, GNG12, GNL3, GNPNAT1, GNPTAB, GNS, GOLGA1, GOLGA5, GOLGA7, GOLT1B, GORASP1, GOT1, GPATCH11, GPBP1L1, GPD2, GPI, GPN1, GPN3, GPR158, GPR160, GPR78, GPSM2, GPT2, GRB10, GRHL1, GRHPR, GRIA1, GRK2, GRK5, GRTP1, GRWD1, GSAP, GSK3B, GSPT1, GTF2A2, GTF2E1, GTF2F2, GTF2H2, GTF2H2C, GTF3C1, GTF3C2, GTF3C4, GTPBP1, GTPBP8, GTSE1, HADHB, HAUS5, HAUS8, HDAC11, HDGFL1, HDHD3, HDIP1, HDLBP, HEATR5B, HECTD1, HELQ, HELZ, HERC4, HERC6, HERPUD1, HERPUD2, HEXB, HEXIM1, HHAT, HHLA1, HHLA2, HIBCH, HIGD2A, HIKESHI, HIP1, HIPK2, HIPK4, HIRIP3, HM13, HMCN1, HMG20A, HMGCR, HMGN1, HMGN4, HMMR, HMOX2, HNRNPA0, HNRNPA3, HNRNPD, HNRNPH3, HNRNPM, HOXA7, HOXD8, HPRT1, HPS3, HPS4, HSD17B4, HSDL2, HSF2BP, HSP90AB1, HSPA14, HSPA1B, HSPA1L, HSPA4, HSPBAP1, HSPBP1, HSPH1, HUS1, HVCN1, HYLS1, ICE2, ICMT, IDH1, IDH2, IDH3A, IDI1, IFNGR2, IFT88, IGDCC3, IGFBPL1, IGSF11, IK, IKBIP, IL13RA1, IL23R, IMMP2L, IMP4, IMPA1, ING1, ING3, INPP1, INSIG1, INSIG2, INTS10, INTS14, INTS3, INTS6, INTS9, IPO11, IPO13, IPO9, IPPK, IQCB1, IQCE, IRAG1, IRAK1BP1, IRAK2, IRF2BP2, IRF8, IRGM, ISCU, ISG20, ITGA11, ITGA9, ITGB3BP, ITIH5, ITPK1, ITPR3, ITPRID2, JADE3, JAGN1, JPT1, KARS1, KAT8, KATNA1, KATNB1, KATNIP, KBTBD2, KCNC4, KCNK18, KCTD21, KCTD5, KCTD9, KDM2A, KDM4A, KDM6B, KGD4, KHK, KIAA0930, KIAA1143, KIAA1328, KIAA1671, KICS2, KIF18A, KIF20B, KIF26B, KIF3C, KIF4A, KIF5B, KIFBP, KIFC1, KIFC3, KLC1, KLF13, KLF2, KLHDC10, KLHDC7A, KLHL12, KLHL15, KLHL18, KLHL20, KLHL36, KLHL42, KMT2D, KNL1, KNOP1, KNTC1, KPNA3, KRI1, KSR1, LAMA2, LAMP1, LAMTOR3, LARP4, LARP7, LARS1, LBR, LEMD2, LEPROTL1, LETM1, LGALS12, LHX4, LHX8, LIG3, LIMA1, LIMD2, LIMK1, LIN9, LINC02210-CRHR1, LIPG, LIX1, LLGL2, LMAN2, LMBR1L, LMBRD1, LMNA, LMO3, LMO7, LNX1, LPCAT1, LPIN2, LRCH3, LRIG1, LRP1B, LRP5, LRRC37B, LRRC46, LRRC59, LRRC7, LRRC8A, LRRK1, LRRN4, LSM11, LSM14A, LSM5, LSM8, LTA4H, LZIC, LZTFL1, MAEA, MAFK, MAGI1, MAIP1, MAK, MAL2, MALSU1, MALT1, MANF, MANSC1, MAP2K6, MAP4, MAP4K4, MAP7D2, MAPK1IP1L, MAPKAPK2, MAPKAPK5, MAPRE1, MARCHF11, MARK4, MARS1, MASTL, MAT2B, MAX, MBD4, MBD5, MBIP, MBOAT2, MCAT, MCC, MCM10, MCM5, MCM7, MCUR1, MDM4, MED20, MED21, MED25, MED7, MELK, MESD, MEST, METAP2, METTL13, METTL21A, METTL9, MFF, MFSD12, MFSD2A, MGAT5B, MGMT, MGRN1, MINK1, MIOS, MIPEP, MIS18A, MIS18BP1, MIX23, MKNK1, MKRN1, MKS1, MLF1, MLLT10, MLLT3, MLLT6, MLPH, MMP23B, MMS22L, MOB4, MON1B, MORN2, MPC2, MPHOSPH6, MPZL1, MRFAP1, MRFAP1L1, MROH1, MRPL20, MRPL27, MRPL3, MRPL36, MRPL44, MRPL52, MRPL57, MRPS10, MRPS11, MRPS16, MRPS18A, MRPS30, MRPS35, MRPS6, MRRF, MRTFA, MSH3, MSI2, MSL2, MSL3, MSMO1, MTCH2, MTFR1L, MTG2, MTHFD1L, MTM1, MTOR, MTRES1, MTRFR, MTRR, MTUS2, MTX3, MUS81, MXD1, MYADM, MYBPC2, MYH10, MYH11, MYNN, MYO10, MYO3B, MYO9A, MYO9B, MYRIP, NAA15, NAA38, NAA50, NABP1, NACC1, NADK2, NAMPT, NATD1, NBN, NCBP2, NCK2, NCLN, NCOA5, NCOR1, NDC1, NDC80, NDFIP1, NDRG3, NDUFA2, NDUFA6, NDUFAF7, NDUFB5, NDUFC1, NDUFS4, NDUFV3, NECTIN1, NEDD4L, NEGR1, NELFE, NELL1, NEMF, NET1, NEURL1, NF1, NF2, NFATC1, NFATC2IP, NFATC3, NFRKB, NFX1, NFYA, NGDN, NIPA2, NISCH, NKAPD1, NKTR, NKX3-1, NLK, NLN, NLRP1, NLRP12, NLRP14, NLRP7, NME4, NOC3L, NOC4L, NOL4, NOL4L, NOL8, NOM1, NOMO1, NOMO2, NONO, NOSTRIN, NPAS2, NPLOC4, NR2C1, NR2E1, NR5A2, NRAP, NRIP3, NSDHL, NSFL1C, NSMCE3, NT5C2, NUCKS1, NUDC, NUDCD2, NUDT7, NUP107, NUP153, NUP155, NUP214, NUP37, NUP43, NUP54, NUP58, NUP62, NUS1, NXF1, NXT1, NYAP2, OCA2, ODF2L, OGA, OLFM1, ORC4, ORC6, ORMDL1, OSBP2, OSBPL11, OSBPL9, OSCP1, OTUB1, OTUD5, OXA1L, OXNAD1, PA2G4, PACC1, PACS2, PAF1, PAFAH1B2, PAG1, PAICS, PAK1, PALLD, PALS1, PAN2, PANX1, PAPSS1, PASK, PATJ, PATL2, PATZ1, PBX1, PC, PCDH11X, PCF11, PCGF6, PCLO, PCNA, PCNT, PCNX4, PCOLCE2, PDCD5, PDCD6IP, PDCL, PDE6B, PDE8A, PDE8B, PDE9A, PDHA1, PDIA6, PDRG1, PDS5A, PDXDC1, PER3, PEX11A, PEX19, PEX26, PFDN1, PFKFB3, PFKFB4, PGCKA1, PGD, PGGT1B, PGK1, PHB1, PHC3, PHF12, PHF13, PHF23, PHF3, PHF8, PHLDB2, PHRF1, PI4KB, PIAS4, PID1, PIEZO1, PIGC, PIGH, PIGU, PIGV, PIK3C3, PIK3CA, PIK3CD, PIKFYVE, PINK1, PINX1, PIP4K2A, PIP4K2C, PISD, PITPNC1, PITX1, PIWIL2, PKHD1, PKMYT1, PKNOX1, PLAAT3, PLAG1, PLAGL2, PLCB1, PLCL1, PLCXD1, PLEK2, PLEKHA1, PLEKHA3, PLEKHB2, PLEKHG3, PLEKHM1, PLEKHM3, PLGRKT, PLPP7, PLS1, PNPLA2, PNPLA8, PNPT1, POC5, POFUT3, POLA2, POLR1B, POLR1E, POLR1G, POLR2C, POLR2H, POLR2J, POLR2K, POLR2M, POT1, POU2F1, POU4F1, PPDPF, PPFIA2, PPFIBP2, PPIA, PPIF, PPIG, PPM1B, PPM1D, PPM1E, PPP1CB, PPP1CC, PPP1R14B, PPP1R3D, PPP2R2B, PPP2R2D, PPP2R5E, PPP3CA, PPP3CC, PPP4C, PPP4R1, PPP4R3A, PPP4R4, PPP6R3, PPRC1, PRADC1, PRDM16, PRDX1, PRDX3, PRDX6, PRELID1, PRELID2, PREX1, PRIMPOL, PRKD2, PRMT7, PRPF19, PRPF38A, PRPF38B, PRPF4, PRPS1, PRPS2, PRR14L, PRR23E, PSEN1, PSMA7, PSMB2, PSMC2, PSMD10, PSMD14, PSMD4, PSMD7, PSMD8, PTDSS2, PTGFRN, PTGR1, PTN, PTP4A2, PTPN1, PTPN14, PTPN3, PTPN5, PTPRK, PTPRN2, PTRH1, PUS7, PWP1, PWWP3A, PXK, PXYLP1, PYGB, QDPR, QKI, QSOX2, RAB11FIP4, RAB11FIP5, RAB1A, RAB30, RAB35, RAB3GAP1, RAB8A, RAB8B, RABGAP1, RABGAP1L, RABL3, RAD51, RAD51AP1, RAD51B, RAD9A, RADIL, RAE1, RALGPS1, RAMACL, RANBP1, RANBP9, RAP1GAP2, RAPGEF6, RARS1, RARS2, RASGEF1A, RASSF8, RAX2, RB1CC1, RBBP4, RBBP5, RBBP8, RBFOX1, RBFOX2, RBFOX3, RBM12B, RBM15B, RBM22, RBM23, RBM25, RBM33, RBM39, RBMX2, RC3H1, RCAN1, RCAN2, RCC1, RCC2, RCCD1, RCOR1, RDH10, RECQL, REEP2, RESF1, RETREG2, REV1, REXO2, RFESD, RFT1, RGMA, RGPD5, RGPD6, RGS16, RHNO1, RHOBTB2, RHPN2, RIC8A, RIGI, RIMBP2, RIOK2, RIOK3, RIPK2, RIPOR2, RLF, RLN1, RNF11, RNF115, RNF121, RNF122, RNF126, RNF139, RNF145, RNF17, RNF187, RNF20, RNF212, RNF213, RNF216, RNF40, RNF41, RNMT, ROCK1, ROS1, RPA3, RPIA, RPL13, RPL14, RPL23A, RPL26L1, RPL29, RPL32, RPL34, RPL35A, RPL36, RPL7A, RPL7L1, RPN1, RPS16, RPS2, RPS23, RPS24, RPS6KC1, RPS6KL1, RPS8, RPTOR, RPUSD4, RRAGA, RRN3, RRP1, RRP1B, RRP36, RSBN1L, RSL1D1, RSL24D1, RSRC2, RTCA, RTF1, RTF2, RTL10, RTTN, RUFY1, RUMY3, RUSC1, RYBP, SACK1E, SAE1, SAFB2, SALL4, SAP130, SAP30BP, SAP30L, SAR1A, SAV1, SBNO2, SCAMP1, SCAP, SCARA5, SCCPDH, SCFD1, SCG2, SCO1, SDHB, SEC11A, SEC14L1, SEC22B, SEC22C, SEC23IP, SEC61A1, SEC62, SELENOF, SELENOT, SEPHS2, SEPTIN10, SEPTIN2, SEPTIN8, SERF1A, SERF1B, SERPINB5, SERTAD3, SESTD1, SET, SETDB2, SETX, SF1, SF3B1, SF3B2, SF3B3, SFPQ, SFSWAP, SFT2D1, SFXN5, SGMS2, SGO1, SH2D4B, SHANK3, SHCBP1, SHD, SHLD1, SHMT2, SHTN1, SIKE1, SIL1, SIMC1, SIRPA, SIRT3, SKA1, SKA2, SKA3, SLAIN1, SLC11A2, SLC12A2, SLC13A4, SLC15A4, SLC16A1, SLC19A2, SLC20A2, SLC25A12, SLC25A13, SLC25A46, SLC25A48, SLC25A53, SLC29A1, SLC2A8, SLC30A1, SLC31A1, SLC35A1, SLC35A2, SLC35C1, SLC35H1, SLC38A9, SLC39A14, SLC43A2, SLC4A5, SLC4A7, SLC60A1, SLC66A1, SLC66A3, SLC9A6, SLCO4A1, SLF1, SLF2, SLK, SLU7, SLX9, SMAP1, SMARCA2, SMARCA5, SMARCAD1, SMARCD1, SMG7, SMIM14, SMIM15, SMIM19, SMIM7, SMKR1, SMOX, SNAP23, SNAPIN, SNPH, SNRPB2, SNRPC, SNRPE, SNRPF, SNRPG, SNU13, SNX13, SNX2, SNX29, SNX4, SNX5, SNX9, SOAT1, SOCS2, SOCS4, SOD1, SOHLH2, SOX13, SP2, SPAG16, SPAG6, SPATS2, SPHK2, SPINT2, SPIRE2, SPMIP2, SPMIP9, SPPL2A, SPSB1, SPTB, SPTBN1, SPTBN4, SREBF2, SRGAP1, SRGAP2, SRP14, SRP54, SRPK2, SRPRB, SRRM2, SRSF10, SRSF11, SRSF5, SS18, SSBP4, SSH1, SSH2, SSR3, ST8SIA1, STAG3, STARD3, STARD3NL, STARD5, STAT3, STEEP1, STIM2, STK25, STK33, STK36, STK39, STMN1, STN1, STPG1, STUB1, STX16, STX17, STX18, STX8, STXBP1, SUCLA2, SUMO1, SUPT20H, SUSD3, SWT1, SYAP1, SYPL1, SYT11, SYT16, SYT2, SYT9, SYTL2, TAB2, TACC3, TAF1A, TAF1C, TAF8, TAFA2, TAFA5, TALDO1, TANK, TAOK1, TARS1, TASOR2, TATDN3, TBC1D1, TBC1D2, TBC1D22A, TBC1D30, TBC1D8, TBCA, TBCC, TBL3, TBP, TBPL1, TBX5, TCF19, TCF20, TCF7, TCF7L1, TCP1, TCP11L2, TCTN3, TDRD12, TDRD5, TEAD3, TECPR2, TEKT5, TENT2, TENT4A, TENT4B, TENT5B, TERF2, TESC, TESMIN, TET2, TEX15, TEX2, TEX261, TEX30, TEX9, TFAP2B, TFDP1, TFR2, TGFA, TGFBRAP1, TGM7, THADA, THAP4, THAP9, THNSL1, THOC1, THSD4, THUMPD1, THYN1, TIAL1, TIFA, TIGAR, TIMCC, TIMD4, TIMM10B, TIMM21, TIMM22, TIMM23, TIMM9, TIPARP, TLE4, TLK2, TLN2, TM2D2, TMA16, TMA7, TMBIM6, TMCC1, TMED4, TMED5, TMEFF2, TMEM109, TMEM120B, TMEM127, TMEM131, TMEM132D, TMEM14A, TMEM168, TMEM179B, TMEM18, TMEM184B, TMEM214, TMEM33, TMEM41B, TMEM53, TMEM59, TMEM63A, TMEM68, TMEM69, TMEM9, TMEM94, TMSB4X, TNRC6A, TOLLIP, TOM1L2, TOMM20, TOPBP1, TOR1A, TOR1AIP2, TOX, TOX2, TPD52L2, TPI1, TPK1, TPP2, TPT1, TRA2A, TRA2B, TRABD, TRAF2, TRAF7, TRAIP, TRAK2, TRAPPC10, TRAPPC12, TRAPPC13, TRAPPC2B, TRAPPC3, TRAPPC6B, TRIM26, TRIM33, TRIM45, TRIM5, TRIM60, TRIM62, TRIOBP, TRIP13, TRMT10C, TRMT13, TRMT6, TROAP, TRPA1, TRPC4AP, TRPM5, TRRAP, TSC1, TSC22D1, TSEN2, TSN, TSPAN12, TSPYL1, TSR1, TTC12, TTC28, TTC5, TTC6, TTC7B, TTI2, TTLL12, TTLL5, TUBD1, TUBE1, TUBGCP4, TULP3, TUSC3, TWIST1, TXLNG, TXN2, TXNDC17, TXNL1, TXNL4A, TXNL4B, U2SURP, UBAC1, UBAP2L, UBE2A, UBE2D2, UBE2F, UBE2I, UBE2J2, UBE2Q1, UBE2T, UBE3A, UBE4B, UBFD1, UBIAD1, UBR1, UBTD2, UBTF, UBXN4, UBXN6, UCHL1, UHRF2, ULK2, UNG, UQCR10, UQCRB, UQCRC2, UQCRFS1, USF2, USO1, USP1, USP22, USP24, USP30, USP31, USP32, USP35, USP53, UST, UTP11, UTP15, UTP6, UXS1, VAMP3, VASP, VCL, VEZF1, VMA12, VMA22, VMAC, VMP1, VPS13A, VPS13D, VPS26C, VPS29, VPS4B, VPS53, VRK3, VTCN1, VTI1B, VWA5A, WAC, WAPL, WARS1, WASF3, WASHC2A, WASHC2C, WBP2, WBP4, WDFY1, WDFY2, WDR11, WDR37, WDR43, WDR48, WDR5, WDR53, WDR76, WDR89, WDTC1, WFS1, WSCD1, WTAP, WTIP, WWC1, WWP2, XBP1, XPA, XPO1, XPO5, XPO6, XRCC2, XRCC5, XTBD1, YARS2, YBEY, YBX1, YDJC, YIPF2, YIPF5, YME1L1, YPEL3, YTHDF1, YWHAB, ZBTB21, ZBTB33, ZBTB35, ZBTB38, ZBTB40, ZBTB5, ZC3H10, ZC3H13, ZC3H8, ZCCHC10, ZCCHC7, ZDHHC13, ZDHHC3, ZDHHC5, ZDHHC7, ZFAND5, ZFP28, ZFP3, ZFP36, ZFR2, ZFTRAF1, ZFYVE1, ZFYVE21, ZGRF1, ZHX1, ZIK1, ZIM2, ZKSCAN4, ZKSCAN5, ZMAT2, ZMPSTE24, ZMYM4, ZMYND12, ZNF134, ZNF14, ZNF148, ZNF16, ZNF160, ZNF17, ZNF181, ZNF2, ZNF212, ZNF214, ZNF22, ZNF226, ZNF251, ZNF256, ZNF282, ZNF318, ZNF354A, ZNF362, ZNF382, ZNF419, ZNF426, ZNF428, ZNF433, ZNF436, ZNF451, ZNF461, ZNF501, ZNF507, ZNF512B, ZNF518B, ZNF526, ZNF528, ZNF561, ZNF57, ZNF570, ZNF571, ZNF586, ZNF597, ZNF598, ZNF599, ZNF623, ZNF639, ZNF641, ZNF689, ZNF706, ZNF707, ZNF71, ZNF710, ZNF721, ZNF74, ZNF770, ZNF83, ZNF830, ZNF835, ZNF850, ZNF879, ZNF93, ZNHIT3, ZNRF1, ZRANB2, ZSCAN18, ZSCAN2, ZSCAN26, ZSCAN29, ZSCAN5A, ZZEF1
